Paper: PMC9817979
Gene lists read by software from the paper's tables and supplementary files (Rummagene). Names were converted to human gene symbols, whatever the organism studied; row order is not kept.

Column: animals-13-00083.nxml--Gene_Name
Caption: reaction was carried out (ABI 7900HT Applied Biosystems, Applied Biosystems, Foster City, CA, USA). **Table 2**  Sequence of the gene primers and the GenBank accession numberGAPDHHMGB1MYD88TLR4NF-κ BIL-1βIL-6IL-8IL-4IL-10TNF-αIL-13HO-1SOD1SOD2CATNQO1GCLMGPX1
Genes (15): CAT GAPDH GCLM GPX1 HMGB1 HMOX1 IL10 IL13 IL4 IL6 MYD88 NQO1 SOD1 SOD2 TLR4
